Paper: PMC5726721
Source: Rummagene, which extracts columns of genes from supplementary tables. Genes are given as human symbols even where the study used another organism, and not in the table's order.

Column: pbio.2003213.s011.txt--pert_iname; pbio.2003213.s010.xlsx-sgRNAs-CRISPR-pert_iname
Caption: CMAP with the CRISPR CGS and its resulting connectivity to the RNAi CGS. See **S7 Data**  Connectivity between consensus gene signatures for RNAi and CRISPR.CRISPR, clustered regularly interspaced short palindromic repeat; RNAi, RNA interference.(TXT)  Click here for additional data file
Genes (53): ACLY, AKT1, AKT2, AURKB, AXL, BCL2L1, BRAF, CAMK1, CDH1, CHMP2A, CIC, CRKL, CTSK, CXCR4, DIDO1, EGFR, ERBB3, ERG, EXO1, FASN, FN1, HDAC1, HDAC2, HDAC3, IGF2BP2, INSM2, ITGA11, JUN, KEAP1, KIT, KRAS, KRT19, MAPKAPK2, MAST4, MTOR, MTTP, MYC, NF1, PFDN2, PIK3CA, PLXNA1, PPP2R2C, PTP4A1, RPS6, SMAD2, SMAD3, SMAD4, TGFBR1, TGFBR2, TINF2, TLK2, TP53, ZEB1

Column: pbio.2003213.s010.xlsx-shRNAs-RNAi-pert_iname; pbio.2003213.s010.xlsx-shRNAs-RNAi-groupvar
Caption: Smaller q-values (green) indicate greater statistical significance, i.e., that the CGS is valid. See **S6 Data**  Holdout analyses for RNAi and CRISPR.For genes assayed by both technologies, holdout analysis results. CRISPR, clustered regularly interspaced short palindromic repeat; RNAi, RNA interference.(XLSX)  Click here for additional data file
Genes (50): ACLY, AKT1, AKT2, AURKB, AXL, BCL2L1, BRAF, CAMK1, CDH1, CHMP2A, CRKL, CTSK, CXCR4, DIDO1, EGFR, ERBB3, ERG, EXO1, FASN, FN1, HDAC1, HDAC2, HDAC3, IGF2BP2, JUN, KEAP1, KIT, KRAS, KRT19, MAPKAPK2, MAST4, MTOR, MTTP, MYC, NF1, PFDN2, PIK3CA, PLXNA1, PPP2R2C, PTP4A1, RPS6, SMAD2, SMAD3, SMAD4, TGFBR1, TGFBR2, TINF2, TLK2, TP53, ZEB1
